Gene lists read by software from the paper's tables and supplementary files (Rummagene). Names were converted to human gene symbols, whatever the organism studied; row order is not kept.

Genes (146): AAAS ABCF2 ACLY ACOT8 ACTA1 ACTN1 ACTN4 ACTR6 AHNAK ANXA2 ANXA3 ANXA5 ARID5B ATIC ATP5F1A ATP5F1B ATXN2 ATXN2L CALD1 CBX4 CCNL1 CCT2 CCT3 CCT4 CFL1 CHD1 CHMP5 CLIC1 CLK1 CLTC CPSF7 CSNK2A1 DDB2 DDX17 DDX42 DEPDC7 DNAJB1 DNAJB4 DYRK1A EEF1A2 EEF1G EEF2 EIF2AK2 EIF4G1 ELAVL1 ENO1 EPPK1 EZR FAM120C FARS2 FASN FLNA FLNB FUBP3 G3BP1 GANAB GBP1 GDI2 GPI GSR GSTP1 HELZ2 HERC6 HNRNPA2B1 HSPA8 HSPD1 IFIT1 IFIT2 IFIT3 IFIT5 IQGAP1 ISG15 LAP3 LGMN LMAN2 LMNA MAX MEPCE MSN MX1 MYH9 MYOF NACA NFIX NUP43 OGDH PAFAH1B1 PBXIP1 PFN1 PGD PGK1 PHGDH PKM PLEC PLOD1 PLOD3 PLS1 PLS3 PPP1R10 PRDX1 PRRC2C PSMA7 PYM1 QTRT2 RABGGTB RACK1 RAN RBBP4 RBM15B RDH11 RIGI RPL24 RPL27A RPS27A SENP1 SERBP1 SERPINB5 SF3A2 SF3B4 SIN3A SMAD4 SNRNP200 STAT1 TAF2 TAGLN TARS1 TKT TMOD3 TOP2A TXNRD1 UBA7 UBAP2L UBE2L6 UBE2N UTP4 VCP VIM WARS1 WDR1 WDR33 XRCC5 XRCC6 YTHDC1 ZC3H15 ZC3HAV1 ZNF281
Column: 41416_2020_1167_MOESM6_ESM.xlsx-Sheet1-Unnamed_1
Caption: our data with previous ISGylome studies, 537 new ISGylated human proteins were identified (Fig. **S4**)  Supplementary Data Table 4

Genes (22): ACTN1 ACTN4 CCT2 CCT8 GPI GRN KCNAB2 KPNB1 LCP1 MSN NOMO1 PAICS RASA1 RNH1 SERPINB2 SORD TALDO1 TPI1 TPM3 UGP2 WARS1 XPO5
Column: 41416_2020_1167_MOESM6_ESM.xlsx-Sheet1-Unnamed_3
Caption: our data with previous ISGylome studies, 537 new ISGylated human proteins were identified (Fig. **S4**)  Supplementary Data Table 4

Genes (10): ENO1 ERCC2 FUT4 HSPA8 PKM PPM1B RGS3 STK38 TUBA1A UBA7
Column: 41416_2020_1167_MOESM6_ESM.xlsx-Sheet1-Unnamed_8
Caption: our data with previous ISGylome studies, 537 new ISGylated human proteins were identified (Fig. **S4**)  Supplementary Data Table 4

Genes (163): ACLY ACTA1 ACTA2 ACTB ACTG1 ACTN1 ACTN4 AHCY ALDH1A1 ALDOA ANXA1 ANXA2 ANXA5 ANXA6 APRT ATIC ATP5F1A ATP5F1B BASP1 C1QBP CALM2 CCT2 CCT3 CCT4 CCT5 CCT6A CCT7 CCT8 CFL1 CLIC1 CLTC CTSD DSTN EEF1A1 EEF1G EEF2 EIF4A1 ENO1 FASN FLNA GAPDHS GART GDI2 GPI GSN GSR H2AC4 H2AC7 H2AJ H2AX HERC5 HMGB1 HNRNPA1 HNRNPA2B1 HNRNPAB HNRNPF HNRNPH1 HNRNPK HNRNPL HNRNPU HSP90AA1 HSP90AB1 HSP90B1 HSPA1A HSPA5 HSPA8 HSPB1 HSPD1 IFIT1 IMPDH2 ISG15 KPNB1 KRT14 KRT18 KRT8 LDHA LDHB MAP1B MDH1 MDH2 MIF MRPL12 MYH9 MYL12A MYL6 NACA NME1 NME2 NPM1 NQO1 NUCLEOLIN PAICS PCNA PFKFB3 PFKL PGAM1 PGD PGK1 PKM PLS3 PPIA PPM1A PPM1B PRDX1 PRDX4 PRMT5 PRP4K PSMA7 PSMB7 PSMD2 PSME2 QPCT RAN RPL12 RPL14 RPL22 RPL3 RPL38 RPL6 RPL7 RPS15 RPS5 RPS7 RPSA S100A11 SFN SLC25A5 SLC25A6 SND1 SOD1 SRP14 STAT1 TARS1 TCP1 TKT TPI1 TPM1 TPM3 TPM4 TRIM21 TRIM28 TUBA1A TUBA1C TUBA4A TUBA8 TUBB TUBB1 TUBB2A TUBB4A TXN TXNRD1 UBA1 UBA7 UGDH UGP2 VCP WARS1 XRCC5 YWHAB YWHAE YWHAG YWHAQ YWHAZ
Column: 41416_2020_1167_MOESM6_ESM.xlsx-Sheet1-Unnamed_11
Caption: our data with previous ISGylome studies, 537 new ISGylated human proteins were identified (Fig. **S4**)  Supplementary Data Table 4

Genes (15): CFL1 DLG1 HERC4 HERC6 HSPA8 IFIT1 IQGAP1 MSN MX1 RAN RIGI TP53 TXNRD1 UBA1 UBE3A
Column: 41416_2020_1167_MOESM6_ESM.xlsx-Sheet1-Unnamed_14
Caption: our data with previous ISGylome studies, 537 new ISGylated human proteins were identified (Fig. **S4**)  Supplementary Data Table 4

Genes (42): ARL6IP5 ATL3 BCAP31 CLPTM1L DAD1 DHCR24 DHCR7 EBP ERGIC1 ERGIC3 FADS2 FSTL4 HLA-A HLA-B HLA-C IFIT5 ISG15 KCNN4 MAGT1 NARS2 OSTC PARP12 PRKDC PXDN QSOX2 REEP5 RPN2 RTN4 SACM1L SEC22B SEC61A1 SLC1A5 SLC4A7 SMPD4 STAT1 STT3B SURF4 TAPBP TECR TMEM43 UBA7 UBALD1
Column: 41416_2020_1167_MOESM6_ESM.xlsx-Sheet1-Unnamed_16
Caption: our data with previous ISGylome studies, 537 new ISGylated human proteins were identified (Fig. **S4**)  Supplementary Data Table 4

Genes (14): BECN1 CCND1 EIF4E2 HIF1A IRF3 JAK1 MAPK3 PLCG1 PML PRKN TRIM25 TSG101 UBA52 UBE2E1
Column: 41416_2020_1167_MOESM6_ESM.xlsx-Sheet1-Unnamed_20
Caption: our data with previous ISGylome studies, 537 new ISGylated human proteins were identified (Fig. **S4**)  Supplementary Data Table 4

Genes (470): AACS AARS1 AASDHPPT ABCE1 ABCF2 ACLY ACOT7 ACTG1 ACTN4 ADAR ADD1 ADH5 ADO ADSS2 AHCTF1 AHCY AIFM2 AKR1B1 ALDH9A1 ALDOA ANKFY1 ANKHD1 ANXA2 ANXA7 AP3B1 ARL14EP ATAD3B ATIC ATP1A1 ATP5F1A ATP5F1B ATXN3 AVEN BAG2 BANF1 BAZ2A BCAP31 BIN3 BTF3 BTF3L4 CACYBP CAMK2D CAPN1 CARS1 CASP7 CBS CCAR2 CCDC124 CCDC28A CCNB1 CCT2 CCT3 CCT6A CCT7 CCT8 CDC27 CDK1 CDK5RAP1 CFAP43 CFL1 CHD4 CHMP2A CKAP5 CKB CKS1B CLIC4 CLTC CLUH CMC1 CNP COPA COPB2 COPZ1 COX6B1 CPSF4 CRYM CSE1L CTNND1 CTPS1 CTPS2 CXCL10 CYFIP2 DCAF13 DDB1 DDI2 DDX1 DDX17 DDX39A DDX3X DDX5 DDX60 DHCR7 DHX15 DHX30 DHX58 DHX9 DKC1 DNAJC2 DNAJC21 DNAJC7 DRG2 DSTN DTX3L EDC3 EEF1A1 EEF1B2 EEF1G EEF2 EHD1 EHD4 EIF2AK2 EIF2B5 EIF2S1 EIF2S3 EIF3A EIF3D EIF4A1 EIF4A2 EIF4A3 EIF4E EIF4E2 EIF4G1 EIF4G3 EIF5 EIF5B ELAVL1 ELF4 ENO1 EPRS1 ERCC6L ETFA EXOSC2 EZR FARSB FASN FKBP4 FLNA FUS G3BP1 G3BP2 GAPDH GART GBP1 GBP6 GCH1 GDI1 GDI2 GIGYF2 GIT1 GMNN GMPPA GNA11 GNG5 GNL3L GPI GPS1 GSK3A GSS GTSF1 H1-2 H2BC12 H3-3B H4C1 HCFC1 HDLBP HELZ2 HERC5 HMGCS1 HMOX1 HNRNPA1 HNRNPA2B1 HNRNPA3 HNRNPC HNRNPF HNRNPK HNRNPM HNRNPU HPS3 HSP90AA1 HSPA1B HSPA4 HSPA8 HSPD1 HSPH1 IDH1 IFI16 IFIH1 IFIT1 IFIT2 IFIT3 IFIT5 IFITM1 ILF3 IMPDH2 INO80C IRF2BP1 IRF7 ISG15 ITM2B KARS1 KEAP1 KHDRBS1 KIAA0586 KIF1C KIF2C KPNA2 KPNB1 KRT8 L3HYPDH LAP3 LAPTM4A LARP4 LARP4B LDHA LIMA1 LMNA LMNB1 LRRC59 LSM14B MACF1 MAD2L2 MAGED1 MAGED2 MAOA MAP3K7 MAPK1 MAT2A MATR3 MCM3 MCM5 MCM6 MDH1 MICAL1 MKRN2 MOV10 MRPS23 MRPS9 MSH6 MSN MTDH MTFR1L MTHFD1 MTREX MYH9 MYO6 NAA15 NAE1 NAP1L1 NARS1 NBN NCOA2 NFXL1 NMI NOB1 NONO NOP16 NOP56 NOVA1 NQO1 NSFL1C NSUN2 NT5C3A NUB1 NUCLEOLIN NUDC NUDT11 NUP155 NUP205 OAS1 OAS2 OGFR OLA1 OSBP OTUB1 OTUD4 PA2G4 PABPC1 PABPC4 PACSIN3 PAICS PARP1 PARP10 PBK PCBP2 PCID2 PDAP1 PDCD6IP PDHA1 PDLIM5 PDS5A PEG10 PES1 PFKL PFKP PGAM1 PGAM5 PGD PGK1 PGM2 PGP PHB2 PHF11 PHGDH PI4K2A PKM PLEC PLSCR1 PML PNP POLD1 POLR1B POLR1D PPIA PPIL1 PPP2R1A PPP5C PRDX1 PRDX2 PRIM2 PRKD2 PRKDC PRMT5 PRMT7 PRPF6 PRPF8 PRPSAP2 PRRC2A PRRC2C PSMA1 PSMA2 PSMA3 PSMA6 PSMA7 PSMB10 PSMB2 PSMB7 PSMB9 PSMC5 PSMD12 PSMD2 PSMD8 PSME2 PSPC1 PTBP1 PUM1 PYGL RAB11A RABGEF1 RACK1 RAD50 RALY RAN RANBP2 RANGAP1 RBM4 RCC2 RCHY1 RDX RIGI RIOK2 RNF213 RNH1 RPL12 RPL19 RPL23 RPL23A RPL4 RPL5 RPL6 RPL7 RPL7A RPL9 RPLP0 RPS15 RPS2 RPS27 RPS3 RPS5 RPS6KA1 RPSA RPUSD1 RRM1 RSAD2 S100A13 SAMD9 SAMHD1 SCAMP1 SDCBP SENP1 SERBP1 SF3A2 SF3B2 SF3B3 SFPQ SH3GLB1 SKA3 SLFN11 SMAD1 SMAD4 SMARCA5 SMARCC2 SMG6 SND1 SNRPA1 SNRPB SNX18 SNX3 SNX6 SOD1 SORD SPART SPATS2L SRP54 SRRT STAT1 STAT2 STAU1 STIP1 STRAP SUPT16H SUPT6H TALDO1 TAP1 TARS1 TBCD TCP1 TFAM TKT TMPO TOP1 TOP2A TPI1 TPT1 TRAFD1 TRAP1 TRIM21 TRIM22 TRIM25 TRIM28 TRMT1 TRPV1 TTF2 TUBA1C TUBB4A TUFM TXNRD1 UBA1 UBA2 UBE2D3 UBE2N UBR2 UGP2 UIMC1 UPF1 USP19 USP5 USP7 VARS1 VCP WARS1 XAF1 XRCC5 YARS1 YWHAE YWHAQ YWHAZ ZC3H15 ZC3HAV1 ZNF385B ZNF507
Column: 41416_2020_1167_MOESM6_ESM.xlsx-Sheet1-Unnamed_23
Caption: our data with previous ISGylome studies, 537 new ISGylated human proteins were identified (Fig. **S4**)  Supplementary Data Table 4

Genes (308): ABCD1 ACADVL ACLY ACOT7 ACSL1 ACTR10 ACTR3 ADAR ADSS2 AIMP2 ALDH16A1 ALYREF ANAPC1 ANAPC7 ANKFY1 ANKHD1 ANKRD17 AP3D1 ARHGEF18 ASCC3 ASNS ASS1 ATIC ATP5MF-PTCD1 BTF3L4 CAD CAT CBR1 CBS CCDC22 CCT2 CCT3 CCT4 CCT5 CCT6A CCT7 CCT8 CDC23 CDC42BPB CHD4 CLPX CMPK2 CMTR1 CNDP2 CNOT10 CNOT12 CNP COASY COPA COPB1 COPB2 CRYM CSNK2A1 CTTNBP2NL CYC1 DCP1A DDX1 DDX17 DDX19A DDX3X DDX46 DDX5 DDX50 DDX60 DDX60L DHX16 DHX29 DHX30 DHX58 DHX9 DIAPH2 DIMT1 DIP2B DIS3L2 DMXL2 DNAJA1 DNAJC10 DNAJC2 DNMBP DNPEP DOCK9 DRG1 DSP DTX3L EEF1A1 EEF1B2 EEF1G EHD4 EIF2AK2 EIF2AK4 EIF2S1 EIF2S2 EIF2S3 ELAC2 EPPK1 EPRS1 ETFA FAM120C FAM193A FARSA FARSB FASN FBXO7 FEN1 FERMT1 FUBP3 FUS GAPDH GBP1 GBP4 GCH1 GDI2 GIGYF2 GMPR GNE GRHPR GRN GSR GYS1 H4C1 HADHA HAUS3 HAUS5 HAUS8 HELZ2 HERC5 HERC6 HGH1 HK1 HM13 HNRNPF HNRNPK HSD17B4 HSPA5 IARS1 IDH2 IDH3G IFI16 IFI35 IFI44 IFIH1 IFIT1 IFIT2 IFIT3 IFIT5 IGLL5 ILF3 IMPDH2 ISG15 ISG20 KARS1 KDM3B KIF1A KRT8 LAP3 LARP4 LARS1 LGALS3BP LIMA1 LRCH2 LRRC1 LRRC40 LRRC47 LSM4 LUZP1 MASTL MCM5 MCM7 METTL13 MIOS MOV10 MTHFD1 MX2 MYH10 MYH9 MYL6 MYO1B MYO1C MYO9B NACA NAMPT NAPA NARS1 NCAPG2 NDUFA9 NEK9 NIF3L1 NMI NOB1 NOSIP NPLOC4 NUB1 OAS1 OAS2 OASL OSBP OSBPL8 PACSIN2 PAPSS1 PARP10 PARP14 PARP4 PARP9 PCK2 PCNA PFKL PFN1 PGLS PGM3 PGP PHGDH PIK3AP1 PIK3R4 PKM PML POLR2A PPP1R21 PPP2R5D PRIM2 PRKD2 PRPF19 PRPSAP2 PRRC2B PRRC2C PSMB9 PSMC3 PSRC1 PYCR1 PYCR2 PYGL PYM1 RACGAP1 RAPGEF6 RBMX RFC5 RHOG RIGI RNF213 RPS26 RPS27L RRBP1 RSAD2 RTCB SAMD4B SAMD9 SAMHD1 SBF1 SLC1A5 SLC25A1 SLC25A11 SLC25A13 SLC25A3 SLC25A5 SMC3 SMCHD1 SMU1 SNRPD2 SNRPE SNX33 SPATS2L SRGAP2 SRP14 SRP19 SRP54 SRP68 SRP72 STAT1 STAT2 STAU1 STAU2 STXBP1 SUFU TAP1 TARS1 TCP1 TDRD7 TIMM50 TRIM21 TRIM22 TRIM25 TRIM28 TRIM56 TRIP12 TTF2 TTK TUBB TUBB2B TUBB6 TUBG1 TUBGCP2 TUBGCP3 UAP1L1 UBA7 UBE2L6 UFSP2 UGDH UPF1 UPF2 USP47 VPS53 WARS1 WASHC4 WDR6 XPNPEP1 XRN1 YTHDF1 ZC3HAV1 ZNF598
Column: 41416_2020_1167_MOESM6_ESM.xlsx-Sheet1-Unnamed_24; 41416_2020_1167_MOESM5_ESM.xlsx-Proteins_significantly_UP_in_US-Unnamed_23
Caption: our data with previous ISGylome studies, 537 new ISGylated human proteins were identified (Fig. **S4**)  Supplementary Data Table 4

Genes (427): AACS AARS1 AASDHPPT ABCE1 ABCF2 ACLY ACOT7 ACTN4 ADAR ADD1 ADH5 ADO ADSS2 AHCTF1 AHCY AIFM2 AKR1B1 ALDH9A1 ALDOA ANKFY1 ANKHD1 ANXA7 AP3B1 ARL14EP ATIC ATP5F1A ATP5F1B ATXN3 AVEN BAG2 BANF1 BAZ2A BCAP31 BIN3 BTF3 BTF3L4 CACYBP CAPN1 CARS1 CASP7 CBS CCAR2 CCDC124 CCDC28A CCNB1 CCT2 CCT3 CCT6A CCT7 CCT8 CDC27 CDK5RAP1 CFAP43 CHMP2A CKAP5 CKB CKS1B CLIC4 CLTC CLUH CMC1 CNP COPA COPB2 COPZ1 COX6B1 CPSF4 CRYM CSE1L CTNND1 CTPS1 CTPS2 CXCL10 DCAF13 DDB1 DDI2 DDX1 DDX3X DDX5 DDX60 DHCR7 DHX15 DHX30 DHX58 DHX9 DKC1 DNAJC2 DNAJC21 DNAJC7 DRG2 DSTN DTX3L EDC3 EEF1B2 EEF1G EEF2 EHD4 EIF2AK2 EIF2B5 EIF2S1 EIF3A EIF3D EIF4A1 EIF4A3 EIF4E EIF4E2 EIF4G1 EIF4G3 EIF5 EIF5B ELAVL1 ELF4 ENO1 EPRS1 ERCC6L ETFA EXOSC2 EZR FARSB FASN FKBP4 FLNA G3BP1 G3BP2 GAPDH GART GBP1 GCH1 GDI1 GDI2 GIGYF2 GIT1 GMNN GMPPA GNA11 GNG5 GNL3L GPI GPS1 GSS GTSF1 H1-2 H4C1 HCFC1 HDLBP HELZ2 HERC5 HMGCS1 HMOX1 HNRNPA1 HNRNPA2B1 HNRNPA3 HNRNPF HNRNPK HNRNPM HNRNPU HPS3 HSP90AA1 HSP90AB1 HSPA4 HSPA8 HSPD1 HSPH1 IDH1 IFI16 IFIH1 IFIT1 IFIT2 IFIT3 IFIT5 IFITM1 IMPDH2 INO80C IRF2BP1 IRF7 ISG15 ITM2B KARS1 KEAP1 KHDRBS1 KIAA0586 KIF1C KIF2C KPNA2 KPNB1 KRT8 L3HYPDH LAP3 LAPTM4A LARP4 LARP4B LDHA LIMA1 LMNA LRRC59 LSM14B MACF1 MAD2L2 MAGED1 MAGED2 MAOA MAP3K7 MAT2A MATR3 MCM3 MCM5 MCM6 MDH1 MICAL1 MKRN2 MOV10 MRPS23 MRPS9 MSH6 MSN MTDH MTFR1L MTHFD1 MTREX MYO6 NAA15 NAE1 NAP1L1 NARS1 NBN NCOA2 NFXL1 NMI NOB1 NONO NOP16 NOP56 NQO1 NSFL1C NSUN2 NT5C3A NUB1 NUCLEOLIN NUDC NUP155 NUP205 OAS1 OAS2 OGFR OLA1 OSBP OTUB1 OTUD4 PA2G4 PABPC1 PACSIN3 PAICS PARP1 PARP10 PBK PCBP2 PCID2 PDAP1 PDCD6IP PDHA1 PDLIM5 PDS5A PEG10 PES1 PFKL PFKP PGAM5 PGD PGK1 PGM2 PGP PHB2 PHF11 PHGDH PI4K2A PKM PLEC PLSCR1 PML PNP POLD1 POLR1B POLR1D PPIA PPIL1 PPP2R1A PPP5C PRDX1 PRDX2 PRIM2 PRKDC PRMT5 PRMT7 PRPF6 PRPF8 PRPSAP2 PRRC2C PSMA1 PSMA2 PSMA3 PSMA6 PSMA7 PSMB10 PSMB2 PSMB7 PSMB9 PSMC5 PSMD12 PSMD2 PSMD8 PSME2 PSPC1 PTBP1 PYGL RABGEF1 RACK1 RAD50 RALY RAN RANGAP1 RBM4 RCC2 RCHY1 RDX RIGI RIOK2 RNF213 RNH1 RPL12 RPL19 RPL23 RPL23A RPL4 RPL5 RPL6 RPL7 RPL7A RPL9 RPLP0 RPS15 RPS2 RPS27 RPS3 RPS5 RPSA RPUSD1 RRM1 RSAD2 S100A13 SAMD9 SAMHD1 SCAMP1 SDCBP SENP1 SERBP1 SF3A2 SF3B2 SF3B3 SFPQ SH3GLB1 SKA3 SLFN11 SMAD4 SMARCA5 SMARCC2 SMG6 SND1 SNRPA1 SNX18 SNX3 SNX6 SOD1 SORD SPART SPATS2L SRP54 SRRT STAT1 STAT2 STAU1 STIP1 STRAP SUPT16H SUPT6H TALDO1 TAP1 TARS1 TBCD TCP1 TFAM TKT TMPO TOP1 TOP2A TPI1 TRAFD1 TRAP1 TRIM21 TRIM22 TRIM25 TRIM28 TRMT1 TTF2 TUFM TXNRD1 UBA1 UBA2 UBE2N UBR2 UGP2 UIMC1 UPF1 USP19 USP5 USP7 VARS1 VCP WARS1 XAF1 XRCC5 YARS1 YWHAE YWHAZ ZC3H15 ZC3HAV1 ZNF385B ZNF507
Column: 41416_2020_1167_MOESM3_ESM.xlsx-GlyGly_peptides_significantly_u-Unnamed_23
Caption: peptides, corresponding to 476 proteins, in the KO cells (Fig. 2f and Data Table **S1**)  Supplementary Data Table 1

Genes (25): CCDC51 CXCL10 DHX58 GBP1 GMPR HERC5 HEXB HPSE IFI16 IFIH1 IFIT1 IFIT2 IFIT3 ISG20 LAP3 NT5C3A OAS2 PRKD2 PSMB10 PSME2 RIGI SAMHD1 SHFL TDRD7 WARS1
Column: 41416_2020_1167_MOESM4_ESM.xlsx-Proteins_significantly_UP_in_US-Unnamed_23
Caption: (HAP1 WT and USP18 KO in the presence/absence of IFN). As shown in Fig. **2**  Supplementary Data Table 2

Genes (7): ATP5MF CSNK2A3 DDX19B DDX3Y EIF2S3B SRGAP2C TUBG2
Column: 41416_2020_1167_MOESM5_ESM.xlsx-Proteins_significantly_UP_in_US-Unnamed_24
Caption: antibodies against a group of selected ISGylated hits such us ADAR, PKR, HERC5, and IFIT**3**  Supplementary Data Table 3

Genes (9): ADAR CD274 EIF2AK2 HERC5 IFIT3 ISG15 NEDD8 TNFRSF9 USP18
Column: 41416_2020_1167_MOESM1_ESM.docx-0-Antibody
Caption: See separate Table **S1**  Supplementary Table 1

Paper: PMC7884788
